Paper: PMC11094424
Gene lists read by software from the paper's tables and supplementary files (Rummagene). Names were converted to human gene symbols, whatever the organism studied; row order is not kept.

Column: ccr-22-3573_supplementary_data_1_suppds1.docx-5-Alterations
Genes (12): AR, BRCA1, EGFR, ESR1, FGFR1, MET, MYC, NF1, PDGFRA, PIK3CA, RB1, TP53
